Paper: PMC7944572
Gene lists read by software from the paper's tables and supplementary files (Rummagene). Names were converted to human gene symbols, whatever the organism studied; row order is not kept.

Column: pr0c01014.nxml--protein_ID
Caption: some proteins showing deeper coverage in fraction A compared to fraction B, and vice-versa (**Table 4**)  Percentage Coverage for Collagen α-1(I) Chain, Collagen α-2(I) Chain, Biglycan, Serum Albumin and Fetuin-A for Fraction A and B for Bovine Samples MR8, TD1, TD17, TD4, and TD5COL1A1COL1A2BGNALBAHSG
Genes (36): AHSG, ALB, ALPL, APOA1, APOA2, BGN, C3, C9, CHAD, CLEC11A, CLEC3B, DPT, DSP, F10, F2, F7, F9, GC, HTRA1, IBSP, IGFALS, LUM, NUCB1, OMD, PANX3, POSTN, PROS1, RDX, S100A7, SERPINC1, SERPIND1, SERPINF1, SPARC, SPP2, THBS1, VTN

Column: pr0c01014.nxml--Unnamed_0
Genes (5): AHSG, ALB, BGN, COL1A1, COL1A2
